Paper: PMC4165282
Source: Rummagene, which extracts columns of genes from supplementary tables. Genes are given as human symbols even where the study used another organism, and not in the table's order.

Column: fneur-05-00166.nxml--Patient_ID
Caption: Details of this method are provided in the Supplementary Material. In total, we analyzed **2**  Sequence database size summaryC1C2C3C4C5C6C7Average
Genes (6): C3 C4A C7 C2 C6 C5
